Paper: PMC8201779
Gene lists read by software from the paper's tables and supplementary files (Rummagene). Names were converted to human gene symbols, whatever the organism studied; row order is not kept.

Column: fcell-09-657166.nxml--Gene
Caption: 3 software (Freeware)1 and were produced by Tib Molbiol, Berlin, Germany (primer sequences see **Table 2**)  Primer for gene expression analysis in alphabetical orderACANCOL1A1COL2A1COL3A1DCNFMODHPRTITGA1ITGA2MMP1MMP2MMP3S100A4TIMP1TIMP2VCANVIM
Genes (17): COL3A1, S100A4, HPRT1, COL1A1, VIM, MMP3, VCAN, TIMP2, COL2A1, TIMP1, DCN, MMP2, FMOD, MMP1, ITGA1, ITGA2, ACAN
